Source: Rummagene, which extracts columns of genes from supplementary tables. Genes are given as human symbols even where the study used another organism, and not in the table's order.

Genes (5): DYRK1A, DYRK1B, DYRK4, DYRK3, DYRK2
Column: ijms-22-06047.nxml--Kinase_Target
Caption: of various DYRKs and CLKs, alone or in complex with inhibitors, have been solved (**Table 2**)  Crystal structures of DYRKs and CLKs alone or in complex with inhibitorsDYRK1ADYRK2DYRK3CLK1TbCLK1CLK2CLK3CLK4

Paper: PMC8199962
